Paper: PMC9855867
Source: Rummagene, which extracts columns of genes from supplementary tables. Genes are given as human symbols even where the study used another organism, and not in the table's order.

Column: biosensors-13-00048.nxml--Target
Caption: Z′-factor. The preferred variant and cell line for each GPCR tested is summarized in **Table 2**  Preferred GPCR variant and cell line for split TEV assays: effects of signal peptide (SP), V2R tail, and cell line on assay performance. The best variant was identified by the highest fold change and a paralleled Z′-factor ≥ 0.5 across the cell lines testedDRD1DRD2HTR2AAVPR2GCGRGLP1R
Genes (6): AVPR2, DRD1, DRD2, GCGR, GLP1R, HTR2A
